Paper: PMC5006166 (part 4 of 26)
Source: Rummagene, which extracts columns of genes from supplementary tables. Genes are given as human symbols even where the study used another organism, and not in the table's order.

Column: srep32404-s2.csv--gene_5
Caption: Supplementary Information
Genes (2191): AADAC, ABCA1, ABCA12, ABCA13, ABCA4, ABCA7, ABCB11, ABCB5, ABCC1, ABCC5, ABCC6, ABCC9, ABCF1, ABCG2, ABHD16A, ABI3BP, ABLIM3, ABO, ABRAXAS2, ABTB2, ACAD11, ACAN, ACBD6, ACKR1, ACOT9, ACSM1, ACSS1, ACTN4, ADA2, ADAD1, ADAM10, ADAM19, ADAM22, ADAM23, ADAM28, ADAM32, ADAMTS12, ADAMTS17, ADAMTS18, ADAMTS5, ADAMTS6, ADAMTS9, ADAMTSL1, ADARB2, ADCY10, ADCY3, ADCY9, ADGRD1, ADGRF1, ADGRF5, ADGRG6, ADGRL2, ADGRL3, ADPRS, ADRA1B, ADRA1D, AEBP1, AFAP1, AFF1, AFG2B, AGBL1, AGBL3, AGBL4, AGER, AGPAT1, AGTR1, AGTR2, AHCYL2, AHRR, AIF1, AIFM2, AIG1, AJAP1, AK5, AK9, AKAP1, AKAP12, AKAP13, AKAP7, AKAP9, AKNAD1, AKR1C3, AKR1C8, ALCAM, ALDH18A1, ALDH1A2, ALDH1L1, ALDH2, ALDH9A1, ALG14, ALG6, ALK, ALOX15, ALPK1, ALPL, ALX4, AMPH, ANK1, ANK2, ANK3, ANKRD11, ANKRD12, ANKRD17, ANKRD22, ANKRD26, ANKRD44, ANKRD6, ANKS1B, ANO2, ANO3, ANO4, ANPEP, ANXA11, ANXA4, ANXA5, ANXA9, AOAH, AOX1, AP1G1, AP1S3, APBB1IP, APCDD1, APEH, APLP2, APOBEC3H, APOBEC4, APOC1, APOM, APTX, ARAP2, ARB2A, ARG1, ARHGAP10, ARHGAP11B, ARHGAP15, ARHGAP20, ARHGAP24, ARHGAP26, ARHGAP31, ARHGAP35, ARHGAP42, ARHGEF10, ARHGEF28, ARHGEF3, ARID1B, ARID3A, ARL15, ARMC9, ARMH4, ARNT2, ARPC5, ARVCF, ASAP1, ASCC2, ASPA, ASPH, ASTN2, ASXL3, ATCAY, ATF7, ATG5, ATL1, ATM, ATOH7, ATP10A, ATP13A4, ATP2B4, ATP2C2, ATP6V0A4, ATP6V1B1, ATP6V1C2, ATP8A1, ATP8B1, ATRNL1, ATXN2, ATXN2L, AUH, AUP1, AVEN, B3GAT2, B4GALNT3, BABAM1, BABAM2, BACE2, BACH1, BACH2, BAG6, BAIAP2, BAIAP2L1, BANK1, BANP, BARX1, BAZ1A, BAZ1B, BAZ2B, BBOX1, BBS9, BCAP29, BCAR1, BCAS1, BCAS3, BCAT1, BCL11A, BCL11B, BCL2, BCL2L11, BCO2, BCR, BEAN1, BEND7, BFSP2, BID, BIN1, BIN2, BLK, BLM, BLTP3A, BMAL1, BMAL2, BMP5, BMP6, BMPER, BMPR1A, BNC2, BORCS7, BORCS8, BPIFA1, BPIFA3, BPIFC, BRAP, BRD1, BRD2, BRINP2, BRIP1, BSN, BTBD10, BTBD9, BTN3A2, BTRC, C12orf56, C12orf75, C14orf132, C14orf39, C17orf78, C1QTNF6, C1QTNF7, C1orf159, C1orf174, C2, C22orf31, C2CD2, C6orf47, C6orf58, C7, C8B, C8orf34, CA10, CAB39L, CABS1, CACNA1A, CACNA1E, CACNA1I, CACNA2D1, CACNA2D2, CACNA2D3, CACNA2D4, CACNB1, CACNB2, CACNB4, CACNG2, CADM2, CADM3, CADPS, CADPS2, CALD1, CALHM4, CAMK1G, CAMK2B, CAMK2D, CAMK4, CAMKK1, CAMKMT, CAMSAP1, CAMTA1, CANX, CAPN14, CAPN2, CAPN7, CAPSL, CAPZB, CARD9, CARMIL1, CASP8, CASP8AP2, CASQ2, CAST, CASZ1, CATSPER3, CATSPER4, CATSPERB, CAV2, CBX7, CCDC102A, CCDC146, CCDC148, CCDC3, CCDC33, CCDC38, CCDC62, CCDC63, CCDC68, CCDC81, CCDC91, CCM2, CCND1, CCND3, CCNY, CCR2, CCT2, CD160, CD163, CD200, CD247, CD276, CD2AP, CD44, CD53, CD55, CD6, CD80, CDC37, CDC42, CDC42BPA, CDC42BPB, CDC42BPG, CDC42SE1, CDCA7L, CDCP1, CDH12, CDH13, CDH15, CDH2, CDH23, CDH26, CDH4, CDH5, CDH8, CDH9, CDK10, CDK12, CDK14, CDK6, CDK8, CDKAL1, CDKN1B, CDKN2A, CDKN2B, CDSN, CDYL, CEACAM20, CELA1, CELF2, CEMIP, CEMIP2, CENPP, CENPQ, CEP112, CEP152, CEP57L1, CEP89, CERS6, CES1, CES5A, CFAP43, CFAP47, CFAP58, CFAP65, CFAP77, CFB, CFDP1, CFH, CFHR3, CFTR, CHD6, CHEK2, CHN1, CHRM2, CHRM3, CHRM5, CHRNA1, CHRNG, CHST15, CHST3, CIITA, CILK1, CILP2, CISD1, CKAP5, CKM, CLASP2, CLCN6, CLDN10, CLDN14, CLDN2, CLEC12B, CLEC4M, CLINT1, CLPTM1L, CLTCL1, CLU, CLYBL, CMIP, CMTM7, CNDP2, CNGB3, CNOT1, CNOT2, CNPY3, CNTN1, CNTN4, CNTN5, CNTN6, CNTNAP4, CNTNAP5, COA8, COG3, COG5, COL11A1, COL11A2, COL12A1, COL13A1, COL14A1, COL19A1, COL1A2, COL25A1, COL28A1, COL2A1, COL4A1, COL4A2, COL4A3, COL4A4, COL5A1, COL8A2, COL9A3, COLGALT1, COMMD1, COMMD10, CORO7, COTL1, COX7B2, CPAMD8, CPB1, CPEB4, CPLX2, CPN1, CPN2, CPNE4, CPNE7, CPQ, CPS1, CPT1A, CPVL, CR1, CRACR2A, CRADD, CRB1, CREB3L2, CREB5, CREBL2, CRHR1, CRISPLD1, CRMP1, CRP, CRTC3, CRX, CRYAA, CSF1R, CSGALNACT1, CSMD1, CSMD2, CSMD3, CSNK2A1, CSRP1, CST2, CSTA, CT83, CTDSPL, CTIF, CTLA4, CTNNA2, CTNNA3, CTNNBL1, CTNND2, CTSH, CTU2, CUL9, CUX1, CUX2, CWH43, CXCL12, CYB5A, CYP1B1, CYP27C1, CYP2C19, CYP2C8, CYP4F8, CYP7B1, CYRIB, CYTH1, DAAM1, DAB1, DACH1, DAGLA, DAP, DAPK1, DBN1, DBNDD1, DBNL, DCAKD, DCBLD1, DCC, DCDC1, DCDC2, DCHS2, DCLK1, DCLK3, DCP1B, DCST1, DCSTAMP, DCT, DCUN1D5, DDX31, DEF8, DEFB125, DENND10, DENND1B, DENND2A, DENND3, DENND4A, DENND4B, DEPDC5, DGKB, DGKH, DGKQ, DHX16, DIO1, DIP2C, DKK3, DLC1, DLG2, DLGAP1, DMD, DMPK, DNAAF10, DNAAF9, DNAH10, DNAH11, DNAH3, DNAH8, DNAH9, DNAJC24, DNAJC6, DNASE2B, DNER, DNM3, DNMBP, DNTTIP1, DOCK1, DOCK3, DOCK4, DOCK5, DOCK8, DOCK9, DOK6, DOT1L, DPEP1, DPF3, DPH2, DPP10, DPP8, DPY30, DPYSL2, DRC4, DRD2, DRGX, DSCAM, DSCAML1, DSTYK, DTHD1, DTNB, DTWD2, DTX4, DUS4L, DUSP14, DUSP16, DYNC2H1, DYSF, DZANK1, E2F1, E2F3, EBF3, ECI2, ECM2, EEPD1, EFCAB11, EFCAB14, EFCAB6, EFEMP1, EFHC2, EHMT1, EHMT2, EIF2AK1, EIF2B3, EIF3A, EIF3F, EIF3K, EIF3L, EIF4G1, ELAVL4, ELF1, ELL, ELMO1, ELP1, EMC8, EML2, ENAH, ENPEP, EPHX1, EPO, EPSTI1, ERBB3, ERBB4, ERC2, ERCC4, ERG, ERGIC1, ERO1A, ERO1B, ESR1, ESRRG, ETAA1, ETV6, EVA1C, EXOC1, EXOC4, EXOSC2, EXT1, EYA1, EYA2, EYA4, EYS, F13A1, F2, FA2H, FADS1, FAM110B, FAM124B, FAM135B, FAM13A, FAM184B, FAM227B, FAM234A, FAM3C, FAM53B, FANCA, FARP1, FARSA, FAS, FASTKD2, FAT1, FAT3, FBLIM1, FBLN1, FBN2, FBXL17, FBXL20, FBXL22, FBXO11, FBXO15, FBXO21, FBXO38, FBXO42, FBXW11, FCGR2A, FDFT1, FECH, FEN1, FER, FERRY3, FGD5, FGD6, FGF10, FGF12, FGF14, FGF7, FGG, FGGY, FHIT, FHOD3, FKBP6, FKTN, FLACC1, FLNB, FLOT1, FLT1, FMN1, FMN2, FMNL2, FN1, FNBP1L, FNDC3B, FOCAD, FOLR1, FOS, FOXE1, FOXK1, FOXP1, FOXP2, FRA10AC1, FREM1, FREM2, FRMD3, FRMD6, FRMD7, FRMPD4, FRY, FSTL4, FUT2, FUT7, FXN, FXYD1, FXYD3, G6PD, GABBR2, GABRB1, GABRB2, GABRB3, GADL1, GAL, GALNT17, GALNT18, GALNTL5, GAREM1, GARIN2, GATA3, GATAD2B, GBE1, GCKR, GDF5, GET1, GFAP, GFM1, GFOD1, GFRA1, GFRA3, GGT1, GIGYF1, GJB2, GLI2, GLIS2, GLIS3, GLT1D1, GMDS, GNA12, GNA14, GNA15, GNAI1, GNAO1, GNAS, GNG4, GNG7, GNL3, GNPTAB, GOLGA1, GOLGA8H, GOLM1, GP1BA, GPA33, GPANK1, GPATCH2, GPC6, GPLD1, GPM6A, GPR149, GPR156, GPR158, GPR160, GPR19, GPR35, GPR37, GPR39, GPR65, GPR88, GRAMD1B, GREB1, GREM2, GRID1, GRID2, GRIK1, GRIK2, GRIK4, GRIN2A, GRIN2B, GRIP1, GRK4, GRK5, GRM1, GRM4, GRM5, GRM7, GRM8, GSAP, GSDMA, GSDMB, GSDME, GSG1, GSTA4, GTF2F1, GTF2H1, GTF2H4, GUCY1A1, GUCY1A2, GYPC, HAL, HAO1, HAUS1, HBB, HBG1, HBZ, HDAC4, HDAC7, HECTD4, HECW1, HEPHL1, HFE, HHLA2, HIC2, HIF1AN, HIF3A, HINT3, HIP1, HIRA, HIVEP3, HK2, HLA-B, HLA-C, HLA-DOB, HLA-DPA1, HLA-DPB1, HLA-DQA1, HLA-DQA2, HLA-DQB2, HLA-DRA, HLA-DRB1, HLTF, HMCN1, HMCN2, HNF1A, HNF1B, HNF4G, HNRNPAB, HORMAD2, HOXC4, HPSE2, HS3ST3A1, HS6ST3, HSD11B1, HSD17B12, HSD17B8, HSDL2, HSF2, HSPA1B, HSPA1L, HSPB8, HSPE1-MOB4, HTR1E, HTR7, HTT, HYCC1, HYKK, ICA1, ICAM3, ICAM5, IDO2, IDUA, IFIT1B, IFNGR1, IFNL3, IFNLR1, IFRD1, IFT80, IGF2BP1, IGF2R, IGLL1, IGSF21, IKZF2, IKZF3, IL10, IL12B, IL12RB2, IL13, IL17F, IL17RA, IL17RC, IL17RD, IL17REL, IL18, IL18R1, IL21R, IL27, IL33, IL33R, IL36B, IL38, IL40, IL5RA, IL6R, IL7R, ILDR1, ILF2, ILF3, ILRUN, IMPG2, INAVA, INO80, INPP4B, INPP5B, INSIG2, INTS11, INTS13, IP6K3, IPCEF1, IPO11, IPO8, IRAG1, IRAG2, IREB2, IRF5, IRS1, ISG20, ITFG1, ITGA1, ITGA3, ITGA4, ITGA8, ITGA9, ITGAM, ITIH1, ITIH3, ITIH5, ITPA, ITPK1, ITPKB, ITPR1, ITPR3, ITPRID2, IVD, IZUMO1, JAKMIP1, JAML, JARID2, JAZF1, JPH1, JPH3, KANK1, KANSL1L, KAT2B, KAZN, KBTBD12, KCNAB1, KCNB1, KCNB2, KCNG2, KCNH1, KCNH8, KCNIP4, KCNJ6, KCNK10, KCNK2, KCNMA1, KCNMB3, KCNN3, KCNQ1, KCNQ5, KCNT2, KCTD10, KCTD16, KDM1A, KDM3A, KHDRBS2, KIAA1217, KIAA1549L, KIAA1958, KIF13B, KIF16B, KIF1B, KIF20B, KIF26B, KIF7, KIFC3, KIRREL1, KIRREL3, KLF12, KLF5, KLHL22, KLHL32, KLHL33, KLHL7, KMT5C, KRT33A, KRT73, KSR2, KYNU, L3MBTL4, LACTB2, LAMA3, LAMB1, LARGE1, LARGE2, LARP6, LARS2, LBX1, LCOR, LCT, LDB2, LDLRAD4, LEKR1, LEMD2, LEPROTL1, LGALS13, LGMN, LGR4, LHFPL2, LHFPL3, LHFPL5, LHFPL6, LHX6, LIFR, LILRB4, LIMS1, LIN7C, LINGO2, LIPC, LLGL1, LMTK1, LNX2, LOXHD1, LOXL1, LPAR1, LPP, LRBA, LRIG1, LRMDA, LRP2, LRP4, LRP5, LRPAP1, LRRC18, LRRC2, LRRC20, LRRC31, LRRC34, LRRC4C, LRRC7, LRRIQ4, LRRTM4, LSAMP, LSM11, LSM4, LSP1, LSS, LST1, LTA, LTA4H, LTBP1, LTBP2, LTC4S, LUC7L, LUZP1, LXN, LY6D, LY6G6C, LY6G6F, LY6K, LYN, LZTR1, LZTS2, MACF1, MAD1L1, MAGI1, MAGOH, MAK, MAML1, MAML2, MAMLD1, MAN1C1, MAOA, MAP2K5, MAP3K13, MAP3K5, MAP3K7, MAP3K7CL, MAP3K8, MAPK4, MAPKAP1, MAPT, MARK3, MARK4, MAST3, MAST4, MATN2, MC1R, MCC, MCF2L, MCHR2, MCPH1, MCTP1, MCTP2, MDGA2, ME2, MECOM, MED24, MED27, MEF2C, MEF2D, MEGF11, MEGF9, MEOX2, METTL24, METTL2A, MEX3C, MFHAS1, MFN2, MGAT4C, MGAT5, MGAT5B, MGST2, MGST3, MIA2, MIA3, MICAL2, MICB, MIIP, MINDY4, MIS18BP1, MITF, MKKS, MKX, MLF1, MLX, MMAB, MME, MMP17, MMP25, MMS22L, MN1, MOB3B, MOB4, MOGAT1, MORC1, MPP4, MPP7, MPPED2, MPRIP, MRAS, MRPL37, MRPL4, MRPL43, MRPL47, MRRF, MSH2, MSH3, MSH5, MSRA, MSRB3, MTCL1, MTDH, MTG1, MTHFD2L, MTHFS, MTMR3, MTURN, MTUS1, MTUS2, MTX1, MUC16, MUC21, MUC22, MUSK, MVB12A, MVB12B, MVK, MX2, MXI1, MXRA7, MYB, MYEF2, MYH14, MYH6, MYH7B, MYH9, MYL2, MYLK, MYLK4, MYNN, MYO16, MYO18B, MYO19, MYO1D, MYO5A, MYO5B, MYOM2, MYPN, MYT1, NAA60, NAALADL2, NACA2, NACC2, NALCN, NALF1, NAP1L4, NAV2, NAV3, NBAS, NCAM1, NCAM2, NCAPH2, NCKAP5, NCOA6, NCOA7, NCOR2, NDC80, NDFIP1, NDP, NDST1, NDST4, NDUFA13, NDUFB6, NDUFB9, NDUFS4, NEDD4, NEDD4L, NEDD9, NEGR1, NELL1, NF1, NFATC2, NFIB, NFIC, NFKB1, NFKBIL1, NFRKB, NHS, NIBAN1, NID1, NIN, NIPA1, NKAIN2, NKX2-3, NKX2-6, NLGN4X, NLRC4, NLRC5, NLRP1, NLRP11, NLRP13, NME8, NMNAT2, NMT1, NOC3L, NOL4, NOS1, NOTCH4, NOX4, NPAS2, NPLOC4, NPRL3, NR3C2, NR5A2, NRG1, NRG3, NRIP1, NRP1, NRP2, NRXN2, NSD1, NSF, NT5DC1, NTM, NTMT1, NTN1, NTNG2, NTRK2, NTRK3, NUDCD1, NUDT17, NUDT8, NUP205, NUP210, NUP35, NUP37, NUP58, NUP62, NWD2, NXPE1, NXPE4, NXPH1, OARD1, OAS3, OLA1, OLFM3, OLFML2B, ONECUT3, OPCML, OPRM1, OPTN, OR10J1, OR12D3, OR2L13, OR4A15, OR51B2, OR51B5, OR51B6, OR51E2, OR51F1, OR51I1, OR52I2, OR8A1, OR9Q1, OSBP2, OSBPL10, OSBPL1A, OSBPL2, OSBPL3, OSBPL5, OSBPL8, OSGIN1, OSTM1, OTOG, OTOGL, OTUD3, P2RY12, P2RY2, P3H2, PAAF1, PACRG, PAG1, PALM2AKAP2, PANK1, PARD3, PARD3B, PARK7, PARP1, PARVA, PATJ, PAX5, PAX8, PAX9, PBX1, PBX2, PCCA, PCDH11X, PCDH15, PCDH9, PCIF1, PCMTD1, PCNP, PCSK2, PCSK5, PCSK6, PDE11A, PDE1C, PDE3A, PDE4A, PDE4B, PDE4D, PDE6C, PDE7A, PDE7B, PDE8A, PDE8B, PDGFD, PDGFRL, PDILT, PDSS1, PDXDC1, PDZRN3, PDZRN4, PEBP4, PELI2, PEPD, PEX14, PEX5L, PGBD1, PGLYRP3, PGR, PHACTR1, PHACTR2, PHACTR3, PHEX, PHF2, PHF20, PHRF1, PIAS2, PIEZO2, PIGQ, PIGU, PIK3CB, PIK3IP1, PIP5K1B, PITRM1, PIWIL4, PKD2, PKD2L1, PKIA, PKNOX2, PLA2G3, PLA2G4A, PLA2G4C, PLA2G4F, PLAGL1, PLB1, PLCB1, PLCE1, PLCG2, PLCL1, PLCXD3, PLEKHA6, PLEKHD1, PLEKHG1, PLEKHM3, PLK3, PLOD1, PLPP3, PLPPR1, PLS1, PLS3, PLXDC2, PLXNA4, PMEPA1, PML, PNKD, PNO1, PNPLA5, PNPLA6, POC1B, PODN, POLQ, POLR1D, POLR1H, POLR3C, POP4, POPDC1, POU2AF1, POU5F1, PPA2, PPAN, PPARA, PPARD, PPARGC1A, PPCDC, PPFIBP1, PPFIBP2, PPHLN1, PPIL2, PPM1H, PPP1R18, PPP2R1B, PPP2R2B, PPP2R2C, PPP6R3, PPT1, PPT2, PRB2, PRCP, PRDM10, PRDM11, PRDM14, PRDM15, PRDM16, PREX1, PREX2, PRICKLE2, PRIM2, PRKAG2, PRKAR2B, PRKCA, PRKCH, PRKCQ, PRKG1, PRL, PRMT1, PRMT7, PRMT8, PRNP, PRPF18, PRR16, PRR5, PRR5L, PRRC2A, PRUNE1, PSCA, PSMA4, PSMB4, PSORS1C1, PSORS1C2, PTBP3, PTCH2, PTCHD1, PTGER3, PTGES, PTGFR, PTPDC1, PTPN11, PTPN14, PTPN21, PTPN9, PTPRC, PTPRE, PTPRG, PTPRJ, PTPRM, PTPRN2, PTPRR, PTPRT, PUS10, PVALEF, PXDNL, PXMP4, PYGL, QSER1, QTGAL, RAB14, RAB3GAP1, RAB40C, RAB4B, RAB5A, RAB6B, RABGAP1L, RAD1, RAD21, RAD51B, RALY, RAMP1, RANBP1, RANBP17, RANBP3L, RAP1GAP2, RARRES1, RARS1, RASAL2, RASGEF1C, RASGRF1, RASGRF2, RASGRP3, RASL10B, RASSF5, RAVER1, RBFOX1, RBFOX2, RBL2, RBM26, RBMS3, RBP1, RCAN2, RCL1, RDH5, RECQL, RELA, REPS2, RERG, RFC2, RFTN1, RFX3, RGMA, RGS12, RGS6, RGS7, RHD, RHOG, RIIAD1, RIMBP2, RIMS1, RIN3, RING1, RIPK4, RIT1, RIT2, RMDN2, RNF149, RNF150, RNF181, RNF182, RNF212, RNF220, RNF39, RNF43, RNF5, RNF7, RNLS, ROBO1, ROBO2, ROR1, ROR2, RORA, RORB, RPA3, RPE65, RPGRIP1L, RPRD2, RPS11, RPS6KA2, RPS6KA5, RPTOR, RRBP1, RRM1, RSBN1, RSPH1, RSPH14, RSPH4A, RSRP1, RSU1, RTF2, RTP3, RUNDC3B, RUNX1, RUNX1T1, RUNX2, RWDD1, RXFP2, RXRB, RYR2, RYR3, S1PR2, SAFB2, SAMD12, SAMD14, SAMD4A, SAMD9L, SAMM50, SAR1A, SASH1, SATB1, SATB2, SAXO1, SBF1, SBF2, SCAI, SCAND3, SCAPER, SCD5, SCFD2, SCGB1A1, SCHIP1, SCML4, SCN1A, SCN2B, SCN3A, SCN7A, SCN8A, SCNN1B, SCTR, SCUBE1, SDC2, SDF2L1, SDK2, SEC16B, SEC23A, SEL1L3, SELENOW, SEMA3A, SEMA3E, SEMA4G, SEMA6B, SENP6, SERAC1, SERPINA1, SERPINB5, SERPINE2, SEZ6, SEZ6L2, SF3B1, SFMBT1, SFTA2, SGCD, SGCG, SGCZ, SGK1, SGMS1, SGPL1, SGSH, SGSM1, SH3BP5, SH3GL2, SH3RF1, SH3TC1, SHANK2, SHISA6, SHKBP1, SHQ1, SHROOM3, SIAH3, SIM1, SIRPA, SIRT4, SIX6, SKAP1, SKIC2, SKIL, SLAIN2, SLC10A7, SLC12A8, SLC12A9, SLC13A3, SLC14A1, SLC14A2, SLC15A4, SLC17A3, SLC17A8, SLC18A2, SLC19A3, SLC1A2, SLC22A1, SLC22A12, SLC22A2, SLC22A3, SLC24A2, SLC24A3, SLC24A5, SLC25A37, SLC25A43, SLC26A3, SLC26A9, SLC28A3, SLC29A3, SLC2A11, SLC2A13, SLC2A9, SLC30A6, SLC30A8, SLC34A1, SLC35F1, SLC35F3, SLC35F4, SLC36A4, SLC38A7, SLC39A1, SLC39A10, SLC39A11, SLC39A8, SLC44A4, SLC45A2, SLC47A1, SLC4A4, SLC4A5, SLC5A11, SLC5A12, SLC67A1, SLC6A20, SLC6A3, SLC6A5, SLC7A8, SLC7A9, SLC8A1, SLC8A3, SLC9A1, SLC9A4, SLC9A8, SLC9A9, SLIT1, SLIT2, SLIT3, SLX4, SMAD1, SMAD7, SMAP2, SMARCA2, SMARCA4, SMC6, SMG6, SMOC1, SMOC2, SMTN, SMU1, SMURF2, SMYD2, SMYD3, SNAP47, SND1, SNRNP48, SNRPC, SNRPD3, SNTA1, SNTB1, SNTG1, SNX13, SNX29, SOAT1, SOD2, SORBS1, SORBS2, SORCS1, SORCS2, SORCS3, SORL1, SOX17, SOX6, SP100, SP7, SPAG16, SPARCL1, SPAST, SPATA31E1, SPATA33, SPATA6L, SPATS2L, SPEF2, SPHKAP, SPINK8, SPINT1, SPIRE1, SPMIP2, SPOCK3, SPRED3, SPSB1, SPSB4, SPTA1, SPTBN4, SPTBN5, SQOR, SRBD1, SRCIN1, SRD5A2, SRGAP1, SRP72, SRPK1, SRRM4, ST6GALNAC3, ST8SIA6, STAMBPL1, STARD13, STARD3NL, STAT4, STAT5B, STIM1, STIMATE-MUSTN1, STK10, STK11, STK24, STK26, STK3, STK31, STK32C, STK36, STK38L, STK4, STK40, STON2, STPG2, STRN4, STXBP4, SUGCT, SULF2, SULT1B1, SULT2B1, SULT4A1, SUMF2, SURF4, SUSD4, SUV39H2, SV2C, SVEP1, SVIL, SWAP70, SYCE3, SYCP1, SYK, SYNDIG1, SYNE1, SYNJ2BP, SYNPO, SYT1, SYT14, SYT17, SYT9, TAB2, TACC2, TACC3, TAF15, TAF1B, TAF4, TAF5L, TAFA1, TAFA5, TBC1D21, TBC1D22A, TBC1D2B, TBC1D31, TBC1D9, TBCA, TBCEL, TBCK, TBX10, TBX2, TBX21, TCERG1, TCF19, TCF3, TCF7L1, TCF7L2, TCP11, TDO2, TECPR1, TECRL, TECTB, TEKTL1, TENM1, TENM2, TENM4, TERT, TESK2, TESMIN, TET2, TEX12, TEX36, TFAP2B, TFAP2D, TFB1M, TFDP2, TFF1, TFR2, TFRC, TGFB1, THBD, THOC1, THPO, THRB, TIAM1, TIAM2, TICRR, TIMELESS, TIMM21, TIMM23, TIMP2, TIMP3, TIPARP, TJAP1, TJP2, TLL1, TLN2, TLR1, TLR10, TM7SF2, TM7SF3, TM9SF4, TMC1, TMC2, TMCO1, TMEM108, TMEM131L, TMEM132C, TMEM132D, TMEM183A, TMEM201, TMEM213, TMEM233, TMEM248, TMEM258, TMEM263, TMEM39A, TMEM51, TMEM79, TMEM87A, TMPO, TMPRSS15, TMPRSS4, TMPRSS6, TMTC2, TNFAIP3, TNFRSF11A, TNFRSF11B, TNFRSF13B, TNFRSF19, TNFSF11, TNFSF15, TNIP1, TNKS, TNNT2, TNPO3, TNR, TNRC6B, TNS1, TNXB, TOGARAM1, TOMM40, TOP3B, TOPAZ1, TOX2, TP63, TP73, TPM4, TPPP, TRAM2, TRAPPC3, TRDMT1, TRDN, TREM1, TRIM15, TRIM31, TRIM41, TRIM46, TRIM9, TRMT2A, TRPM3, TRPM8, TRPS1, TRRAP, TSHR, TSLIG3B, TSPAN11, TSPAN14, TSPAN15, TSPAN18, TSPAN9, TSPEAR, TSPYL5, TSSK6, TTC3, TTC6, TTC7A, TTL, TTLL11, TTLL6, TUBD1, TUBGCP3, TUSC3, TXNRD2, TYK2, TYMP, TYR, TYRO3, UBA6, UBASH3B, UBE2D2, UBE2J1, UBE2L3, UBE2Q2, UBE2V1, UBE3C, UBE4B, UBLCP1, UBQLNL, UBXN10, UBXN11, UBXN4, UCK2, UFSP1, UGGT2, UGT1A10, UGT3A2, UMODL1, UNC5C, UNC5D, UPB1, UQCC1, UROC1, USF3, USH2A, USP3, USP40, USP43, USP47, USP53, USP8, UST, UTP25, UTRN, UTS2B, VARS2, VASH2, VAV2, VAX2, VDR, VEZT, VIT, VMP1, VOPP1, VPS37A, VRK1, VRK3, VSIG2, VSTM1, VSTM2A, VTI1A, VWA3B, VWA7, VWA8, VWF, WAPL, WASL, WDFY3, WDFY4, WDPCP, WDR12, WDR20, WDR25, WDR33, WDR37, WDR72, WDR82, WHR1, WIPF1, WIPF3, WLS, WNK2, WNT16, WNT3A, WNT4, WRN, WSCD2, WWC1, WWOX, WWTR1, XIRP2, XKR4, XKR6, XKR9, XPO7, XRN1, XYLT1, YBX3, YDJC, YJEFN3, YRDC, ZAN, ZBP1, ZBTB11, ZBTB20, ZBTB38, ZBTB46, ZBTB7C, ZC3H3, ZC3HAV1, ZDHHC19, ZDHHC2, ZDHHC6, ZFAT, ZFHX3, ZFP90, ZFP91, ZFPM2, ZFYVE28, ZGPAT, ZKSCAN3, ZMAT4, ZMIZ1, ZMYND11, ZNF112, ZNF165, ZNF207, ZNF229, ZNF276, ZNF282, ZNF311, ZNF318, ZNF366, ZNF385D, ZNF407, ZNF415, ZNF423, ZNF468, ZNF516, ZNF521, ZNF555, ZNF638, ZNF667, ZNF697, ZNF704, ZNF71, ZNF784, ZNF789, ZNF81, ZNF83, ZNF831, ZNF844, ZRANB3, ZSCAN12, ZSCAN26, ZSCAN31, ZSWIM3, ZWINT
